Paper: PMC10766037
Gene lists read by software from the paper's tables and supplementary files (Rummagene). Names were converted to human gene symbols, whatever the organism studied; row order is not kept.

Column: VMS3-10-e1339-s001.docx-2-Name
Caption: RT reagent kit with gDNA (genomic DNA) Eraser (Takara Biotechnology). The following genes (Table **S1**)  Supporting Information  Click here for additional data file
Genes (16): TGIF2 PLA2G4B DHX37 EMX2 SLC4A3 KIF1A CCDC78 INHBB SCN5A PER1 DNMT3A RBM38 FBRSL1 HAGHL SLA2 STOML1

Column: VMS3-10-e1339-s001.docx-3-Name
Caption: RT reagent kit with gDNA (genomic DNA) Eraser (Takara Biotechnology). The following genes (Table **S1**)  Supporting Information  Click here for additional data file
Genes (12): FAM222A CYB561D2 PTH CEP170B XRCC3 GTPBP6 FZD5 CSPG4 KMT2D VRK3 MAST3 ESPL1

Column: VMS3-10-e1339-s001.docx-4-Gene_ID_1; VMS3-10-e1339-s001.docx-4-Name
Caption: RT reagent kit with gDNA (genomic DNA) Eraser (Takara Biotechnology). The following genes (Table **S1**)  Supporting Information  Click here for additional data file
Genes (15): FRS3 MTG2 PTPRF SAMD10 SPACA9 ANKS3 H2BC13 C16orf54 TMPRSS12 TAF1C MIER2 MKNK1 TSPOAP1 DCST1 H3C8

Column: VMS3-10-e1339-s001.docx-5-Gene_ID_1; VMS3-10-e1339-s001.docx-5-Name
Caption: RT reagent kit with gDNA (genomic DNA) Eraser (Takara Biotechnology). The following genes (Table **S1**)  Supporting Information  Click here for additional data file
Genes (12): PWWP3A FAM193B RIMS3 GIT1 VWA7 CACNB4 RPS6KB2 SRCAP NBEAL2 PPP1R1B PPARGC1B FBXL19

Column: VMS3-10-e1339-s001.docx-6-Name
Caption: RT reagent kit with gDNA (genomic DNA) Eraser (Takara Biotechnology). The following genes (Table **S1**)  Supporting Information  Click here for additional data file
Genes (11): BRSK2 TRIM3 ZNF467 PLEKHH3 LRRC45 CUL7 KHK DNAJB5 ZNF697 ZNF746 YJU2

Column: VMS3-10-e1339-s001.docx-7-Gene_ID_1; VMS3-10-e1339-s001.docx-7-Name
Caption: RT reagent kit with gDNA (genomic DNA) Eraser (Takara Biotechnology). The following genes (Table **S1**)  Supporting Information  Click here for additional data file
Genes (16): APBB3 SPACA6 NBL1 TFPT ZNF469 ZBTB17 CX3CL1 ZFPM1 SLC66A1 GIGYF1 FBXO15 KMT2B PRRT2 MINK1 CROCC LENG8

Column: VMS3-10-e1339-s001.docx-9-Name_1; VMS3-10-e1339-s001.docx-9-log2FC
Caption: RT reagent kit with gDNA (genomic DNA) Eraser (Takara Biotechnology). The following genes (Table **S1**)  Supporting Information  Click here for additional data file
Genes (13): EMCN ELMOD2 FASTKD1 MATN3 PPIL4 DUSP15 DTWD1 DENND2C BPHL PRR11 CIAO2A NUDT6 APOOL

Column: VMS3-10-e1339-s001.docx-10-Name_1; VMS3-10-e1339-s001.docx-10-log2FC
Caption: RT reagent kit with gDNA (genomic DNA) Eraser (Takara Biotechnology). The following genes (Table **S1**)  Supporting Information  Click here for additional data file
Genes (12): NAALADL2 CCZ1 PNPLA5 MRPS17 VSTM2A WDR12 FMO5 SANBR UTP23 ESCO1 CHIC2 ALPK1

Column: VMS3-10-e1339-s001.docx-11-Name_1
Caption: RT reagent kit with gDNA (genomic DNA) Eraser (Takara Biotechnology). The following genes (Table **S1**)  Supporting Information  Click here for additional data file
Genes (10): ASF1A MOSMO CEACAM20 TNFAIP8 PDGFD ASCC1 CCDC181 ADGRL4 ABHD17B TSPAN13
